Paper: PMC10947540
Source: Rummagene, which extracts columns of genes from supplementary tables. Genes are given as human symbols even where the study used another organism, and not in the table's order.

Column: RESP-28-132-s001.docx-0-Gene_of_interest
Genes (20): ANO1, MUC2, SCNN1B, MUC1, MUC4, CFTR, SPDEF, SCNN1G, SCNN1A, SCNN1D, MUC5AC, MUC6, MUC16, FOXJ1, MUC5B, MUC7, MUC19, MUC15, MUC13, FOXA2

Column: RESP-28-132-s001.docx-1-Ensymbol_ID; RESP-28-132-s001.docx-1-Gene_name
Genes (18): MUC5B, SCNN1A, SCNN1D, MUC15, MUC1, MUC2, MUC20, FOXJ1, MUC5AC, SPDEF, MUC13, MUC4, MUC16, ANO1, CFTR, MUC19, SCNN1B, SCNN1G

Column: RESP-28-132-s001.docx-2-Ensymbol_ID; RESP-28-132-s001.docx-2-Gene_name
Genes (17): SCNN1A, MUC20, MUC16, MUC4, FOXJ1, ANO1, MUC15, SCNN1B, MUC1, MUC2, CFTR, MUC13, MUC5AC, SPDEF, SCNN1D, MUC5B, SCNN1G

Column: RESP-28-132-s001.docx-3-Ensymbol_ID; RESP-28-132-s001.docx-3-Gene_name
Genes (16): MUC13, MUC1, SCNN1D, FOXJ1, MUC16, SCNN1B, SCNN1G, ANO1, SPDEF, SCNN1A, CFTR, MUC5B, MUC15, MUC5AC, MUC2, MUC4
